Gene lists read by software from the paper's tables and supplementary files (Rummagene). Names were converted to human gene symbols, whatever the organism studied; row order is not kept.

Genes (21): CCR2, CCR7, CD14, CD163, CD19, CD4, CD44, CD69, ENTPD1, GATA3, HAVCR2, IL2, IL7R, ITGAM, ITGAX, NCR1, PTPRC, SDC1, SELL, SLAMF1, TBX21
Column: v1.xml-Table_1-Target

Paper: PMC9844239
